Paper: PMC7456554
Source: Rummagene, which extracts columns of genes from supplementary tables. Genes are given as human symbols even where the study used another organism, and not in the table's order.

Column: annrheumdis-2020-217116supp002.xlsx-Replicated_Genes-Gene
Genes (81): IL17RE, PCDH1, MMP9, KIR3DL1, CNTNAP2, LTK, NT5E, COL4A4, RSAD2, GRIP1, FCRL2, C14orf132, BTNL9, SSPN, B3GALT2, ANKRD22, EBF1, GPM6A, SGCE, NRCAM, BEND4, PEG10, IFIT1, MX1, SPATA6L, CMPK2, CENPK, OSBPL10, NTN4, PTPRK, CEP126, ADAM12, CNTNAP1, COCH, CORO2B, GPR84, SIGLEC1, PCDH9, FCRL1, CD160, ADAMTS1, IFI44, IFI27, ISG15, FCRLA, BHLHE41, KLHL32, KCNH8, TRPV3, BANK1, EXOC3L1, IFI6, PHLDB2, HP, SERPING1, BPI, IFI44L, WNT16, SLC4A10, FLT4, BATF2, UGT8, CDHR1, TNFRSF13B, TNFRSF13C, IFIT3, FAT4, CHL1, SCART1, CAMP, COBLL1, ZNF860, BLK, FEZ1, ADAM23, HECTD2, COL4A3, ZNF711, MS4A1, LDB2, IKZF2

Column: annrheumdis-2020-217116supp002.xlsx-Replicated_Genes-Gene_Symbol
Genes (83): EBF1, EXOC3L1, PCDH9, MS4A1, ADAM12, COCH, FCRL1, CHL1, COL4A4, KIR3DL1, ADAM23, IFI44, COBLL1, ADAMTS1, PHLDB2, FLT4, BTNL9, KCNH8, CNTNAP1, CMPK2, CD160, PEG10, BPI, HP, IFIT3, SIGLEC1, DGKK, TRPV3, SLC4A10, SERPING1, WNT16, OSBPL10, MX1, TNFRSF13C, SPATA6L, ZNF860, LILRA3, HECTD2, PCDH1, GRIP1, CNTNAP2, CENPK, SSPN, BEND4, IKZF2, GPM6A, BLK, CAMP, LDB2, IL17RE, C14orf132, PTPRK, BATF2, NRCAM, IFIT1, BANK1, ANKRD22, ZNF711, NT5E, COL4A3, KLHL32, SGCE, TNFRSF13B, FEZ1, LTK, IFI44L, SCART1, FCRL2, MMP9, IFI6, BHLHE41, CEP126, B3GALT2, IFI27, ISG15, CORO2B, FAT4, RSAD2, FCRLA, UGT8, GPR84, NTN4, CDHR1

Column: annrheumdis-2020-217116supp002.xlsx-Discovery-Gene
Genes (126): AGAP9, COL19A1, CENPK, BPI, HLA-DQA1, MS4A1, ISG15, CAMP, FKBP9, IL17RE, CORO2B, EXOC3L1, MMP9, PHLDB2, HECTD2, NRCAM, COBLL1, NT5E, TNFRSF13C, CLDND2, CTSG, B3GALT2, ARHGEF35, XCL1, BANK1, BEND4, DEFA4, NECTIN2, IFI27, ZNF860, ZNF711, FCRL1, BLK, VPREB3, COCH, ARHGEF17, SPATA6L, ADAM12, EBF1, GPM6A, MX1, FCRL2, DENND5B, SCART1, LDB2, CNTNAP2, IFIT3, BHLHE41, LAMA5, FOXO3B, EML6, KLHL14, ADAM23, KIR3DL1, CEP126, IFI44, BATF2, SPDYE2, UGT8, FEZ1, FCRLA, ADAMTS1, OSBPL10, BIVM-ERCC5, IFI44L, SERPING1, CDRT4, C2orf92, KCNH8, NIPAL4, RASSF6, GARNL3, PCDH1, LCN2, PCDH9, B4GALNT3, RTKN, ELL3, CDHR1, WNT16, CELSR1, SIGLEC6, ARK2C, IKZF2, ANKRD22, GRIP1, CLEC17A, RSAD2, KLHL32, PAX5, GRM2, BTNL9, ZDHHC11B, FCRL5, GPR84, PEG10, CMPK2, JAKMIP3, CHL1, CNTNAP1, TNFRSF13B, FLT4, SIGLEC1, IFI6, COL4A4, POLR3G, HRK, NTN4, COL4A3, C14orf132, SH3D19, TRPV3, PTPRK, STRC, TANC1, HP, SGCE, PPP1R9A, FAT4, SCN3A, LTK, CD160, IFIT1, SSPN, SLC4A10, GADD45G

Column: annrheumdis-2020-217116supp002.xlsx-Discovery-Gene_Symbol
Genes (128): SIGLEC6, WNT16, COBLL1, SERPING1, ZNF711, DEFA4, BIVM-ERCC5, IFIT1, CORO2B, ADAM12, COCH, OSBPL10, CEP126, ZDHHC11B, ARHGEF35, EML6, CAMP, MMP9, BPI, ISG15, VPREB3, BEND4, SCART1, HRK, XCL1, FAT4, BTNL9, TRPV3, FKBP9, GARNL3, ARK2C, FCRLA, KIR3DL1, HECTD2, PTPRK, ZNF860, SGCE, CDRT4, C14orf132, EXOC3L1, HP, IFI44L, NIPAL4, ARHGEF17, FOXO3B, MS4A1, SCN3A, SH3D19, FCRL1, NRCAM, CMPK2, FLT4, GRM2, PEG10, IFIT3, CD160, IFI44, CDHR1, CNTNAP1, COL4A4, SPATA6L, COL4A3, KLHL14, NTN4, CTSG, MX1, LDB2, CNTNAP2, GPM6A, FCRL5, KLHL32, IFI27, CELSR1, GADD45G, B4GALNT3, PPP1R9A, ADAM23, CLEC17A, TANC1, PHLDB2, LILRA3, KCNH8, SPDYE2, PAX5, BHLHE41, RTKN, AGAP9, IFI6, SIGLEC1, ADAMTS1, LTK, ELL3, BATF2, CENPK, POLR3G, C2orf92, LCN2, UGT8, GPR84, ANKRD22, BANK1, B3GALT2, DGKK, LAMA5, GRIP1, NT5E, TNFRSF13C, NECTIN2, SLC4A10, RASSF6, DENND5B, TNFRSF13B, COL19A1, RSAD2, BLK, PCDH1, CLDND2, IKZF2, CHL1, JAKMIP3, FCRL2, SSPN, IL17RE, HLA-DQA1, STRC, EBF1, FEZ1, PCDH9

Column: annrheumdis-2020-217116supp002.xlsx-Validation-Gene
Genes (492): RGPD6, BEND4, KLRC1, TRIM2, KLHL3, ZNF154, MMP11, IKZF2, CDKN1C, KIR2DL1, LRRIQ3, FAM184A, ST6GALNAC1, EPHX2, ENPP5, TYMP, FBLN5, RBFOX2, REG4, CCDC152, PDZD2, PFN2, GPA33, N4BP3, SEPTIN4, ANKEF1, GRIP1, PCDH1, CD248, OSBPL10, FAM110C, SNX22, AGAP1, L1TD1, ROBO1, RDH16, MMP9, NR1D1, PTGDR, ZNF572, ZNF835, DCHS1, CBR3, CXCL10, HOPX, HSF5, GCNT4, ADAMTS1, XCR1, USP44, ZNF578, TNFRSF13C, C1QC, COL6A2, NR4A1, PLLP, TNS2, SMIM10L2A, PLEKHA1, EML5, KLRC4, LEF1, FCGR1A, ZNF626, FCRLA, ZNF662, FCRL1, ADAMTS17, MT2A, NBPF3, PLXDC1, MPP2, RCAN3, TXNRD3, CNN3, NPIPA2, USP18, P3H3, LY6E, PDCD1LG2, KRT73, PCDH9, CACNA1I, RETN, NECTIN3, COCH, MACROD2, NT5E, BLK, CXCR6, CTSL, AJUBA, CEP70, CACHD1, LAP3, AGBL3, COBLL1, ZNF677, FCRL3, TNFAIP6, FAT4, SALL2, SLC4A10, CD200, LARGE1, MS4A4A, NIBAN3, CXCL8, LMO7, BPI, SYDE2, TPRG1, PLSCR1, GCSAM, RORC, CD19, PKIA, GNLY, CACNG6, FAM169A, CIMAP1B, BHLHE41, C1QB, SIGLEC1, ASAH2, C1QA, AKAP6, LTK, AGAP5, ALDH7A1, GBP1, MX1, ACVR1C, CORO2B, MCEMP1, COL13A1, G0S2, ESM1, HP, ARL10, WNT16, PCDH12, DAB1, IFIT3, USP53, NPTXR, IFI44, TMEM25, TRPC1, ZNF30, IFI6, AMN, RAI2, ANKRD22, BACH2, MID2, IFIT1, TNNT1, SDC2, TMEM176B, GATM, GOLGA8M, CDON, NAP1L2, TMIE, DNAH6, EPSTI1, LTBP3, SYNPO, SPINK2, PGBD1, SOX8, FBXO36, NOG, TMEM263, MS4A1, ARMH2, PDZD4, MICU3, CRIP2, CAMP, ZNF382, CFH, SPTSSB, LRP6, PLEKHH2, TRIM73, TLE2, RGCC, SPEG, NCR3, CD160, IL17RE, ZFP28, ABLIM1, EBF1, SLC28A3, SPATA6L, BEX5, MAP9, EFCAB13, SMARCA1, OTOF, SYTL2, SIGLEC14, AXIN2, ZNF300, RGS5, CMPK2, HOOK1, CAMK2N1, SESN1, ZNF135, ISM1, AGRN, KCNH8, MYO10, CENPK, ELOVL4, KLF12, ZSWIM5, ZBP1, SORCS3, PEG10, SAMD12, ZCCHC18, MSR1, APBA2, TGFB3, C12orf42, ADAM12, DMRTC1B, DSC1, SLC1A3, CEACAM1, DIRAS1, MRC2, HPCAL4, ADAMTS10, TRNP1, GALNT12, PCLAF, LYPD3, HERC5, HECTD2, SLC16A10, CLEC4D, WNT7A, APOL4, ABLIM2, OASL, BANK1, C3AR1, CDC50B, MORC4, SPATS2L, IFIT2, C5orf63, TXK, ANKDD1A, SGCE, RPS6KL1, BTNL9, THNSL1, RGPD8, TSHZ2, CAMK4, IFI27, ZNF391, CXCL9, ZFYVE9, PRRT1, ETV7, MYBL1, EBF4, PLEKHG5, ZNF682, UGT8, PHLDB2, KLHL32, AASS, NTN4, OAS2, PALS2, C3, FAM171A1, THEM4, E2F8, ZNF667, CD177, KIT, NLGN2, EPHA1, POU6F1, DSEL, PTPRM, KIF18B, FCRL2, RASGRF2, NETO1, ANKRD55, B3GALT2, FAM153A, ZNF816-ZNF321P, NEXN, ZNF208, NAP1L3, GPR84, RGMB, NEXMIF, ADGRB2, TSGA10, FBLN2, PDK4, CCL28, DCBLD2, ZNF365, TKTL1, AEBP1, VXN, XKRX, CLEC6A, FMNL2, SHISA4, TSPAN6, ITGA6, TRABD2A, DDO, APBB1, MTUS1, RSAD2, C2, ADGRA3, CDHR3, COL6A1, SH3PXD2B, TMEM204, SPEF2, TNFRSF13B, NEIL1, MYEF2, PLEKHA5, PLEKHB1, ZNF540, SCML1, LAMP3, DRC1, MISO1, DEPDC7, ZNF681, PPP1R17, LDB2, RPL21, SCAI, PATJ, TRPV3, CKAP2L, H3C4, IRF7, GPM6A, TRIM6, EDAR, XAF1, CELA1, KIF5A, MCF2L, MCM10, TNK1, CNTNAP2, DPY19L2, ZNF793, KLK1, SSPN, ZNF550, LARGE2, C14orf132, CDNF, ARHGAP29, SAMD9L, DNASE1L3, PTPRK, AK5, FEZ1, IFI35, COL4A4, SCART1, TMSB15B, NR3C2, LILRA5, FAM86B1, OAS3, DHX58, BIRC5, GLIS3, CCR7, GPRASP1, FHIT, P3H4, EXPH5, IFI44L, GAL3ST4, BATF2, CNTNAP1, PTCH1, SLC22A17, APOBEC3B, CHL1, OVGP1, PLAG1, MOCS1, KRT72, MFGE8, ZNF860, SERPINE2, RBM11, SERPING1, GRAMD1C, PDE9A, NPAS2, FZD3, AMIGO1, BEND5, ATF3, LYPD2, CDHR1, RPGRIP1L, FAM241B, EEIG1, FAM20A, SPAG16, ADGRL1, RIC3, PDGFB, GPR183, FAM177B, ZNF239, USP51, RHOBTB3, ADAM22, MARCO, TRPV4, FLT4, FAM161A, CARNS1, FAM229B, HMGB3, IL7R, CEP126, EXOC3L1, TNFSF15, LCN10, TCF7, OAS1, TAFA1, APBA1, LDLRAP1, ALS2CL, TCN2, KPNA5, BCL11B, CNKSR2, BMX, TMIGD2, ADTRP, CATSPER2, LRRN3, VSIG1, PDZK1IP1, PLS1, KLRF1, SDC3, RTP4, ITGA7, ZNF711, STX1B, KIR3DL1, RNF175, ADAM23, LMTK3, SNRPN, NELL2, SERPINB10, ISG15, COL4A3, RADX, GPR63, HS3ST1, NPR2, AZU1, TMEM117, DBNDD1, NRCAM

Column: annrheumdis-2020-217116supp002.xlsx-Validation-Gene_Symbol
Genes (505): SCART1, EML5, SPAG16, MAP9, MS4A1, SSPN, PPP1R17, VSIG1, TXNRD3, POU6F1, BTNL9, SLC22A17, CDC50B, N4BP3, GOLGA8M, ANKEF1, BEND5, NEXN, ZCCHC18, KIF5A, ZNF300, ELOVL4, KLHL32, MISO1, MYBL1, IFI35, PHLDB2, OAS1, MID2, TNK1, CDHR3, CDHR1, RBM11, PDE9A, TNFRSF13C, KCNH8, ITGA7, NPAS2, GPRASP1, OAS3, WNT7A, SALL2, LTK, SCML1, GPA33, OSBPL10, CNTNAP2, LMTK3, SNRPN, PLSCR1, NPTXR, PRRT1, MCF2L, LAP3, KPNA5, NECTIN3, C1QC, FCGR1A, CORO2B, AK5, ENPP5, SERPINB10, XKRX, ARMH2, SEPTIN4, BACH2, FAM241B, DPY19L2, SMIM10L2A, CXCL9, FZD3, PLEKHB1, USP53, LDLRAP1, CKAP2L, NR3C2, AASS, AGAP1, TNS2, LAMP3, EBF4, HSF5, GRIP1, SPINK2, P3H3, HPCAL4, ZNF540, RGCC, GCSAM, ZNF816-ZNF321P, APBA2, MORC4, CXCR6, IFI27, PLAG1, ANKRD22, IL7R, ZNF572, TNNT1, PTPRM, TNFAIP6, KIR2DL1, MMP28, HOPX, THEM4, EPPK1, TRPV3, ALS2CL, PLXDC1, MICU3, AXIN2, IRF7, CEP126, EXOC3L1, CDNF, ZFYVE9, COL4A4, LILRA3, MYO10, CNTNAP1, ARL10, BHLHE41, ZNF135, NEXMIF, FEZ1, LMO7, PTGDR, RTP4, MX1, PLEKHH2, B3GALT2, DDO, RPL21, COL6A1, CMPK2, HP, BATF2, ZNF550, RORC, C12orf42, LRP6, WNT16, CXCL8, IFIT2, ADAMTS1, MS4A4A, CD200, ZNF578, ADGRA3, PLLP, LRRN3, PEG10, CDKN1C, TRIM73, C5orf63, TMIE, SERPING1, PGBD1, SNX22, COL6A2, PCDH9, MSR1, ADAM22, CCR7, ZNF682, CAMP, LEF1, USP51, MT2A, LY6E, RETN, ANKDD1A, TGFB3, ETV7, GRAMD1C, APBB1, FBXO36, HECTD2, RPGRIP1L, H3C4, NRCAM, CEACAM1, NR1D1, FCRL2, VXN, L1TD1, PATJ, CACNA1I, RGS5, C3, PDGFB, KLF12, TSGA10, DNAH6, DRC1, CACHD1, C2, RGPD6, BLK, LRRIQ3, SH3PXD2B, HMGB3, IFI6, NTN4, RCAN3, COBLL1, PCLAF, GBP1, ST6GALNAC1, ZNF365, CEP70, KLRC1, CASTOR2, GPM6A, CCL28, ZNF662, HOOK1, ZFP28, RPS6KL1, NAP1L2, GOLGA6L9, IFIT3, XAF1, PDCD1LG2, NCR3, MRC2, TMIGD2, TRIM6, CDON, SLC4A10, AGBL3, BEX5, ROBO1, ESM1, GAL3ST4, G0S2, PKIA, PLEKHA1, SYDE2, NIBAN3, DHX58, AGRN, SIGLEC14, HERC5, TAFA1, RDH16, SOX8, THNSL1, NT5E, RGPD8, NEIL1, CTSL, SDC3, ABLIM2, ISG15, REG4, FCRL3, CD248, EPSTI1, DIRAS1, CATSPER2, FMNL2, ADTRP, DNASE1L3, SGCE, IL17RE, NPIPA2, EBF1, MOCS1, DCBLD2, KLHL3, TCN2, IFIT1, NBPF3, CIMAP1B, TLE2, SYTL2, SIGLEC1, PDK4, FBLN2, E2F8, RADX, SPON1, SERPINE2, GPR63, ADGRL1, C14orf132, TSPAN6, PTPRK, DMRTC1B, RNF175, TSHZ2, RASGRF2, P3H4, RAI2, ASAH2, XCR1, PLEKHA5, DEPDC7, TMEM204, PLS1, ANKRD55, SPEF2, KLRF1, C1QA, LCN10, OAS2, RIC3, NLGN2, SCO2, CAMK4, CLEC6A, CCDC152, DAB1, KIT, FAM161A, CENPK, CD19, C3AR1, GNLY, ZNF626, FHIT, EPHA1, LARGE1, KIR3DL1, ADAM23, APOBEC3B, ZNF30, MMP9, FAM177B, AGAP9, IFI44L, KRT73, PLEKHG5, DSEL, EFCAB13, IFI44, AJUBA, LILRA5, IKZF2, APOL4, MCM10, ADGRB2, COL4A3, ZNF239, TMEM176B, SPATS2L, PCDH12, SAMD12, DCHS1, EPHX2, FCRLA, CLEC4D, MYEF2, TNFSF15, CNN3, GPR84, BMX, CARNS1, CBR3, TMEM263, PDZD4, ZNF382, GLIS3, MMP11, PTCH1, SLC16A10, SLC1A3, C1QB, ZNF711, CD177, NPR2, TAS2R14, NETO1, CELA1, NOG, HS3ST1, APBA1, EEIG1, FAM20A, LYPD3, TRPV4, BANK1, RGMB, MTUS1, CD160, TMEM117, NELL2, SLC28A3, BIRC5, FCRL1, GALNT12, ADAM12, MCEMP1, CNKSR2, USP44, NBL1, ZNF677, FAM169A, EDAR, ITGA6, PDZD2, SPTSSB, CAMK2N1, TRABD2A, LDB2, RHOBTB3, TCF7, MPP2, DBNDD1, ATF3, SESN1, COL13A1, SPEG, FAT4, FAM110C, CRIP2, STX1B, DSC1, TRIM2, AMIGO1, CHL1, TMEM25, FAM171A1, CXCL10, SLC5A3, CACNG6, ACVR1C, SHISA4, TMSB15B, ZSWIM5, KLRC4, OVGP1, ZNF154, ARHGAP29, ALDH7A1, TKTL1, AEBP1, PFN2, ZNF860, ADAMTS17, FAM86B1, MACROD2, FAM153A, FBLN5, BEND4, TYMP, RSAD2, TRPC1, ZNF667, NAP1L3, AGAP5, AKAP6, LYPD2, SYNPO, FAM229B, ZNF391, FLT4, TRNP1, SCAI, SMARCA1, FCGBP, USP18, GATM, ZNF681, FAM184A, ABLIM1, ZNF793, ISM1, SPATA6L, AMN, ZNF208, KIF18B, PDZK1IP1, BCL11B, RBFOX2, ADAMTS10, TPRG1, EXPH5, AZU1, DGKK, MARCO, OTOF, UGT8, SORCS3, KRT72, TNFRSF13B, LARGE2, GCNT4, CCDC7, ZBP1, SDC2, BPI, ZNF835, KLK1, GPR183, SAMD9L, COCH, PCDH1, LTBP3, MFGE8, NR4A1, TXK, OASL, CFH
